Paper: PMC9221343
Source: Rummagene, which extracts columns of genes from supplementary tables. Genes are given as human symbols even where the study used another organism, and not in the table's order.

Column: biomolecules-12-00784.nxml--Molecular_Target
Caption: antibody-drug conjugates apart from Kadcyla™ have been approved by the FDA and EMA. [113]. **Table 2**  The approved antibody drug conjugates for cancer therapyCD33CD30CD22CD79Nectin-4HER2Trop-2BCMACD19Tissue factor
Genes (6): CD19, CD22, TNFRSF8, CD33, ERBB2, TNFRSF17
